Paper: PMC11601564 (part 1 of 2)
Gene lists read by software from the paper's tables and supplementary files (Rummagene). Names were converted to human gene symbols, whatever the organism studied; row order is not kept.

Column: jciinsight-9-169927-s047.xlsx-Figure_5G-Differential_Gene_Expression_in_C1D1_MDSC_vs_C1D-7_MDSC; jciinsight-9-169927-s047.xlsx-Supplemental_Table_7_All_pts-Differential_Gene_Expression_in_C1D1_MDSC_vs_C1D-7_MDSC_in_all_patients
Genes (968): AAK1 ABCA1 ACAP2 ACTB ACTG1 ACTR3 ADGRE5 ADIPOR1 AGFG1 AGTRAP AHNAK AHR AIF1 AKAP13 AKIRIN2 ALDH2 ALDOA ALKBH7 ALOX5 ALOX5AP ANKRD12 ANP32A ANP32B ANPEP ANXA1 ANXA11 ANXA2 ANXA5 ANXA6 AOAH AP1S2 AP2S1 APLP2 APOBEC3A APRT AREG ARF1 ARF5 ARF6 ARGLU1 ARHGAP45 ARHGDIA ARHGDIB ARHGEF1 ARID5A ARIH2 ARL4A ARL4C ARL6IP1 ARL6IP4 ARL6IP5 ARLN ARPC1B ARPC2 ARPC4 ARPC5 ARPC5L ARRB2 ARRDC3 ASGR2 ASPH ATF4 ATP13A3 ATP2B1 ATP5F1A ATP5F1C ATP5F1D ATP5F1E ATP5IF1 ATP5MC3 ATP5MF ATP5MG ATP5MJ ATP5PD ATP5PO ATP6V0B ATP6V0C ATP6V0D1 ATP6V0E1 ATP6V1F B2M B4GALT1 BAX BBLN BCL2A1 BCL7B BHLHE40 BID BIN1 BLOC1S1 BLVRB BNIP2 BRD2 BRI3 BRK1 BRWD1 BSG BST1 BTF3 BTG1 BTG2 BZW1 C12orf57 C19orf53 C1orf162 C5AR1 CALM1 CALM2 CALR CANX CAP1 CAPG CAPZB CARD16 CARD19 CASP1 CAST CCL5 CCND3 CCNI CD14 CD300E CD36 CD37 CD4 CD44 CD48 CD52 CD63 CD68 CD74 CD82 CD83 CD86 CD99 CDC37 CDC42 CDC42EP3 CDC42SE1 CDKN1A CDKN1B CDKN2D CDV3 CEBPB CELF2 CES1 CFD CFL1 CFP CHCHD2 CHD1 CHMP4B CIB1 CIMAP1B CIRBP CITED2 CKLF CLEC12A CLEC7A CLIC1 CLTA CLU CMTM6 CNBP CNIH1 CNN2 CNOT1 CNPY3 COG3 COMMD6 COMT COPE CORO1A COTL1 COX4I1 COX5A COX5B COX6B1 COX6C COX7A2 COX7C COX8A COXFA4 CPVL CR1 CRIP1 CRTAP CSDE1 CSF1R CSF3R CSK CSNK1A1 CSRNP1 CST3 CSTA CSTB CTNNB1 CTSA CTSB CTSC CTSD CTSL CTSS CTSZ CXCL16 CXCL8 CXCR4 CXXC5 CYBA CYBB CYP1B1 DAZAP2 DBI DDIT4 DDX17 DDX24 DDX5 DDX6 DEK DNAJB6 DOK2 DPP7 DPYD DSE DSTN DUSP1 DUSP2 DUSP6 DYNLL1 EDF1 EEF1A1 EEF1B2 EEF1D EEF1G EEF2 EFHD2 EGR1 EHD4 EIF1 EIF1B EIF3A EIF3E EIF3F EIF3G EIF3H EIF3K EIF3L EIF3M EIF4A1 EIF4A2 EIF4G2 EIF4H EIF5 EIF5A ELF1 ELF4 ELOB EMD EML4 EMP3 ENO1 EPC1 ETF1 ETS2 EZR F13A1 FABP5 FAM107B FAM177A1 FAU FBP1 FCER1G FCGR1A FCGRT FCN1 FERMT3 FES FGL2 FGR FIS1 FKBP1A FKBP5 FKBP8 FLNA FLNB FMNL1 FOLR3 FOS FOSB FOSL2 FOXP1 FPR1 FTH1 FTL FURIN FUS FXYD5 FYB1 G0S2 GAB2 GABARAP GABARAPL1 GADD45B GALNT2 GAPDH GCA GDI2 GIMAP1 GIMAP4 GIMAP7 GLUL GMFG GNA13 GNA15 GNAI2 GNAS GNB2 GNG10 GNLY GPAT3 GPCPD1 GPRIN3 GPSM3 GPX4 GRB2 GRK2 GRN GSTK1 GSTO1 GSTP1 GTF3A GUSB GYPC H1-0 H1-10 H1-4 H2AC19 H2AJ H2AZ1 H2AZ2 H3-3A H3-3B HADHA HBEGF HCK HCLS1 HCST HERPUD1 HEXB HIF1A HINT1 HK3 HLA-A HLA-B HLA-C HLA-DMA HLA-DPA1 HLA-DPB1 HLA-DQA1 HLA-DQB1 HLA-DRA HLA-DRB1 HLA-DRB5 HLA-E HLA-F HMGA1 HMGB1 HMGB2 HMGN1 HMGN2 HMGN3 HMOX1 HNRNPA0 HNRNPA1 HNRNPA2B1 HNRNPA3 HNRNPC HNRNPDL HNRNPK HNRNPM HNRNPU HP HRH2 HSP90AA1 HSP90AB1 HSPA5 HSPA8 ICAM1 ID2 IDS IER2 IER3 IFI30 IFI6 IFITM1 IFITM2 IFITM3 IFNGR2 IL17RA IL2RG INSIG1 IQGAP1 IRAK1 IRF1 IRF2BP2 ISG15 ITGA4 ITGA5 ITGAX ITGB1 ITGB2 ITM2B IVNS1ABP JAK1 JAML JARID2 JUN JUNB JUND KCTD12 KCTD20 KDM6B KLF10 KLF2 KLF3 KLF6 KMT2E KRT10 KRTCAP2 KTN1 LAP3 LAPTM4A LAPTM5 LCP1 LCP2 LDHA LDHB LEPROTL1 LGALS1 LGALS2 LGALS3 LGALS9 LILRA2 LILRA5 LILRB1 LILRB2 LILRB3 LIMD2 LIMS1 LITAF LRRFIP1 LRRK2 LSP1 LST1 LTA4H LTB LY6E LYN LYZ MAF1 MAFB MAN2B1 MAP1LC3B MAP3K8 MAPK1IP1L MAPKAPK2 MARCKS MARCKSL1 MBNL1 MCEMP1 MCL1 MCUB MEF2D MEGF9 METRNL METTL9 MFSD1 MGAT4A MID1IP1 MIF MLF2 MNDA MORF4L1 MPP1 MRPL41 MRPS6 MS4A6A MS4A7 MSN MSRB1 MT-ATP6 MT-ATP8 MT-CO1 MT-CO2 MT-CO3 MT-CYB MT-ND1 MT-ND2 MT-ND3 MT-ND4 MT-ND4L MT-ND5 MT-ND6 MT1X MT2A MTCH1 MTDH MTPN MTSS1 MYADM MYH9 MYL12A MYL6 MYO1G MYO9B MZT2B NAA38 NAAA NACA NAIP NAMPT NCF1 NCF2 NCOA4 NDFIP1 NDUFA11 NDUFA13 NDUFA3 NDUFA7 NDUFB1 NDUFB11 NDUFB9 NDUFC2 NDUFS5 NEDD8 NEDD9 NFE2 NFKBIA NHERF1 NICOL1 NINJ1 NKG7 NLRP3 NME2 NOP10 NOP53 NOSIP NPC2 NPM1 NR1H2 NR3C1 NR4A1 NRIP1 NSA2 NUCKS1 NUCLEOLIN NUP214 NXT1 OAZ1 OSBPL8 OSM OST4 P4HB PABPC1 PADI4 PAIP2 PAK1 PARK7 PARVG PCBP1 PCBP2 PCGF5 PCIF1 PDCD4 PDE4B PDIA3 PEBP1 PECAM1 PET100 PFDN5 PFKFB3 PFN1 PGAM1 PGD PGK1 PGLS PHACTR1 PHC2 PHLDA1 PICALM PID1 PIK3R1 PIK3R5 PILRA PIM1 PIM3 PKM PLAAT4 PLAC8 PLAUR PLBD1 PLEC PLEK PLIN2 PLK3 PLP2 PLSCR1 PLXDC2 PNISR PNP PNRC1 POLD4 POLR2L POMP PPBP PPDPF PPIA PPIB PPIF PPP1CA PPP1R15A PPT1 PRDX1 PRDX5 PRELID1 PRKAG2 PRMT2 PRNP PRR13 PRRC2C PSAP PSMB1 PSMB10 PSMB8 PSMB9 PSMD7 PSME1 PSME2 PTGES3 PTMA PTP4A2 PTPN1 PTPN6 PTPN7 PTPRC PTPRE PTRHD1 PYCARD QPCT QSOX1 RAB31 RAB5IF RABAC1 RAC1 RAC2 RACK1 RALY RAN RAP1B RAP2B RARA RBBP4 RBM17 RBM3 RBM39 RBM8A RBP7 RCSD1 REL RELT RETN RFLNB RFX2 RGCC RGS10 RGS2 RHBDD2 RHOA RHOB RHOG RILPL2 RIN3 RIOK3 RIT1 RNASE2 RNASEK RNF130 RNF145 RNF213 RNF7 ROMO1 RPL10 RPL10A RPL11 RPL12 RPL13 RPL13A RPL14 RPL15 RPL17 RPL18 RPL18A RPL19 RPL21 RPL22 RPL22L1 RPL23 RPL23A RPL24 RPL26 RPL27 RPL27A RPL28 RPL29 RPL3 RPL30 RPL31 RPL32 RPL34 RPL35 RPL35A RPL36 RPL36A RPL36AL RPL37 RPL37A RPL38 RPL39 RPL4 RPL41 RPL5 RPL6 RPL7 RPL7A RPL8 RPL9 RPLP0 RPLP1 RPLP2 RPS10 RPS10-NUDT3 RPS11 RPS12 RPS13 RPS14 RPS15 RPS15A RPS16 RPS17 RPS18 RPS19 RPS2 RPS20 RPS21 RPS23 RPS24 RPS26 RPS27 RPS27A RPS28 RPS29 RPS3 RPS3A RPS4X RPS4Y1 RPS5 RPS6 RPS7 RPS8 RPS9 RPSA RSL1D1 RSL24D1 RSRP1 RTN4 RUBCNL RUNX1 RWDD1 S100A10 S100A11 S100A12 S100A4 S100A6 S100A9 S1PR4 SAMHD1 SAP18 SARAF SAT1 SBDS SCAND1 SEC61B SEC62 SELENOK SELENOW SELL SEPTIN7 SEPTIN9 SERBP1 SERF2 SERP1 SERPINA1 SERPINB1 SET SF3B1 SF3B2 SF3B5 SFPQ SFT2D1 SGK1 SH3BGRL SH3BGRL3 SIVA1 SKAP2 SKIL SKP1 SLA SLBP SLC11A1 SLC25A3 SLC25A37 SLC25A5 SLC25A6 SLC2A3 SLC43A2 SLC7A7 SMAP2 SMCHD1 SMDT1 SMOX SNRPB SNRPD2 SOCS3 SOD2 SON SOX4 SP100 SPI1 SPTAN1 SQSTM1 SRA1 SRGN SRP14 SRRM1 SRSF10 SRSF11 SRSF2 SRSF5 SRSF7 SSR2 SSR4 STAB1 STK17A STK17B STX11 STXBP2 SUB1 SUMO2 SUMO3 SUN2 SUPT4H1 SYAP1 SYF2 SYK TAGLN2 TALDO1 TAMALIN TAPBP TCF25 TCIRG1 TESC TFDP1 TGFB1 TGOLN2 THBS1 TIMP1 TKT TLE3 TLE5 TLN1 TMA7 TMBIM6 TMCC3 TMED10 TMEM123 TMEM176A TMEM176B TMEM219 TMSB10 TMSB4X TMX4 TNFAIP2 TNFAIP3 TNFRSF1A TNFRSF1B TNFSF13 TNFSF13B TOM1 TOMM20 TOMM7 TOP1 TPD52L2 TPI1 TPM3 TPM4 TPST2 TPT1 TRABD TRAPPC1 TRAPPC5 TREM1 TRIR TSC22D3 TSC22D4 TSPO TUBA1A TUBA1B TUBB4B TUFM TUT4 TXN TXNIP TYMP TYROBP UBA52 UBB UBC UBE2B UBE2D2 UBE2D3 UBXN1 UCP2 UPP1 UQCR10 UQCR11 UQCRFS1 UQCRH USP12 UXT VAMP5 VAPA VASP VCAN VCP VDAC2 VEGFA VIM VPS37B VSIR WAS WASF2 WTAP XBP1 XRN2 YBX1 YPEL5 YTHDC1 YWHAB YWHAH YWHAZ ZBTB43 ZEB2 ZFAND5 ZFP36 ZFP36L1 ZFP36L2 ZMIZ1 ZYX

Column: jciinsight-9-169927-s047.xlsx-Supplemental_Table_7_CB-Differential_Gene_Expression_in_C1D1_MDSC_vs_C1D-7_MDSC_in_clinical_benefit_patients
Genes (427): A1BG ACSL1 ACTB ACTG1 ACTN1 ADK ADM AGFG1 AIF1 ALDH1A1 ALDOA ALOX5AP ANPEP ANXA6 AP1S2 AP2A1 APOL3 ARL6IP4 ARPC5L ARRDC3 ASPH ATF3 ATP2A3 ATP5F1E ATP5ME ATP5MG ATP5MJ ATP6V0B ATP6V0C B2M BASP1 BCAT1 BCL2A1 BCL3 BLOC1S1 BNIP2 BRI3 BTG1 BTG2 BTN3A2 C14orf119 C19orf38 C3AR1 CALM3 CAPZB CARD19 CBX6 CCDC85B CCL3 CCL3L1 CCL4 CCL5 CCL7 CD14 CD247 CD300E CD300LB CD3E CD63 CD68 CD7 CD82 CD83 CDKN1A CDKN2D CEBPB CES1 CFD CFL1 CKAP4 CLEC7A CLIC1 CLIC3 CLU CNIH4 COG3 COMMD6 COPS9 COQ9 COTL1 COX4I1 COX6B1 COX8A CR1 CRIP1 CSNK2B CSTA CTSA CTSD CTSW CXCL8 CXCR4 CYP27A1 DCP2 DDX21 DEK DMXL2 DPY30 DSE DUSP1 DUSP2 DYNLL1 DYSF EEF1D EEF1G EGR2 EGR3 EIF1 EIF3K EIF4A1 ELOB EMP3 ENO1 EP300 EPSTI1 ETS1 ETS2 ETV6 EVL F13A1 FAM20A FAM53C FAU FCGR1A FGFBP2 FLOT1 FLVCR2 FMNL1 FOLR3 FOS FOSB FOSL2 FPR1 FTL FURIN FXYD5 G6PD GABARAP GADD45A GAPDH GAS6 GBP1 GBP2 GBP4 GBP5 GET4 GIMAP1 GIMAP2 GIMAP4 GIMAP6 GIMAP7 GLUL GMFG GNA15 GNAI2 GNAS GNB2 GNG10 GNG2 GNLY GPAT3 GRB2 GRINA GRK2 GSTO1 GZMA GZMB H1-10 H2AC19 H2AJ H3-3B HDIP1 HIF1A HLA-DPA1 HLA-DQA1 HLA-DRB5 HMOX1 HP HRH2 HSPA1A HSPA8 ICAM2 ID2 IER2 IER3 IFITM1 IFITM2 IFNGR2 IL2RB IL2RG IL32 IL7R IMP3 IRF1 ITGB2 ITM2A ITM2B JMJD6 JPT1 JUNB KCTD6 KLF2 KLRB1 LAMTOR4 LAPTM5 LGALS1 LGALS2 LILRB1 LILRB3 LITAF LTB LTBR LY96 LYSMD2 MAD2L2 MAFB MAPKAPK2 MAPKAPK3 MAT2B MBOAT7 MGAT4A MGST1 MIDN MKNK2 MMP25 MRPS6 MS4A7 MT-CYB MT-ND6 MTDH MYL6 MYO15B NAAA NACC2 NAIP NAMPT NCF1 NDUFA1 NDUFA13 NDUFA3 NDUFB9 NDUFC2 NFKBIA NFKBIZ NIBAN2 NICOL1 NISCH NR4A1 NR4A2 OAS1 ODAD3 OSCAR OSM PABPC1 PAFAH1B2 PALLD PAPSS1 PATL2 PCIF1 PER1 PFDN5 PGD PHC2 PIM1 PIM3 PLAAT4 PLB1 PLBD1 PLEKHO2 PLIN3 PLSCR1 PLXND1 PMAIP1 PNRC1 POLR2L PPDPF PPM1A PPP1R2 PRELID1 PRF1 PSMA7 PSMB9 PTCH2 PTPRCAP RAB11FIP1 RAB20 RAB31 RABGAP1L RAC1 RASGEF1B RBKS RBM39 RCSD1 RETN REXO2 RFLNB RGS2 RHOB RHOG RNASET2 RNF125 RNF145 ROGDI ROMO1 RPL12 RPL13 RPL17 RPL18 RPL18A RPL19 RPL21 RPL22 RPL27A RPL28 RPL30 RPL32 RPL34 RPL35 RPL35A RPL36 RPL36A RPL36AL RPL37 RPL37A RPL39 RPL41 RPL7A RPL8 RPL9 RPLP1 RPLP2 RPS11 RPS13 RPS14 RPS15 RPS15A RPS17 RPS19 RPS21 RPS24 RPS25 RPS26 RPS27 RPS27A RPS28 RPS3 RPS4Y1 RPS7 RPS9 RUBCNL RUNX1 S100A12 S100A6 S100A8 S100A9 S100P SAT1 SAT2 SBNO2 SEC61G SERF2 SERPINA1 SERPINB1 SH2B2 SH3BGRL3 SLC11A1 SLC12A9 SLC25A37 SLC9D1 SMARCD3 SMIM3 SMOX SNX18 SPI1 SPINT2 SPON2 SQSTM1 SRP14 ST14 STAB1 STAT3 STK17B STXBP2 SUB1 SYNGR2 TAGAP TALDO1 TCIRG1 TESC TGFBI TGOLN2 THOC3 TIMP1 TIPE2 TKT TLR2 TMA7 TMEM107 TMEM176A TMEM176B TMEM259 TMSB10 TMSB4X TNFRSF10C TNFRSF18 TPM3 TPM4 TPST1 TRAF3IP3 TSPO TXNIP UBC UPP1 USP3 VAPA VCAN VIM VSIR VSTM1 WARS1 ZDHHC1 ZFAND2A ZFP36 ZFP36L1 ZFP36L2 ZNF598 ZYX

Column: jciinsight-9-169927-s047.xlsx-Supplemental_Table_7_PD-Differential_Gene_Expression_in_C1D1_MDSC_vs_C1D-7_MDSC_in_progressive_disease_patients
Genes (2445): AAK1 ABCA1 ABCG1 ABHD12 ABHD2 ABI3 ABL1 ACAA1 ACAA2 ACADVL ACAP1 ACAP2 ACKR3 ACLY ACOT2 ACP3 ACP5 ACSL3 ACSS2 ACTG1 ACTR2 ACTR3 ADA2 ADAM19 ADAM28 ADAM8 ADAM9 ADAP2 ADD3 ADGRE2 ADGRG1 ADGRG3 ADNP2 ADORA2A ADORA2B ADRM1 AFF4 AFG3L2 AGFG1 AGO1 AGO2 AHCTF1 AHI1 AHNAK AHSA1 AK2 AKAP10 AKAP11 AKAP17A AKAP8 AKIRIN1 ALDH1A2 ALDOA ALKBH7 ALOX5AP ALS2CL ANAPC15 ANG ANGPTL4 ANKDD1A ANKH ANKLE2 ANKRD10 ANKRD11 ANKRD12 ANKRD17 ANKRD28 ANKRD44 ANKRD9 ANO6 ANP32B ANPEP ANXA1 ANXA2 ANXA4 ANXA5 ANXA6 AOAH AP1G1 AP1G2 AP1M1 AP2B1 AP3S1 APAF1 APBB1IP APBB2 APEH APH1A APLP2 APOBEC3A APOM ARAF AREG ARF1 ARF4 ARF5 ARF6 ARFGEF2 ARHGAP12 ARHGAP21 ARHGAP24 ARHGAP25 ARHGDIA ARHGDIB ARHGEF10L ARHGEF2 ARHGEF40 ARHGEF6 ARID3B ARID4A ARID5A ARIH2 ARL11 ARL2 ARL4A ARL4C ARL6IP1 ARL6IP4 ARL6IP5 ARL8A ARL8B ARLN ARPC1A ARPC1B ARPC2 ARPC3 ARPC4 ARPC5 ARPC5L ARPP19 ARRB2 ARRDC2 ARRDC3 ARRDC4 ASAH1 ASB6 ASB8 ASGR1 ASMTL ASPH ATF3 ATF4 ATF5 ATF7IP2 ATG101 ATG13 ATG16L2 ATG2A ATG3 ATG4B ATG4C ATG4D ATG9A ATL3 ATM ATOH8 ATOSB ATP11B ATP13A3 ATP2A2 ATP2A3 ATP2B1 ATP2B4 ATP5F1E ATP5IF1 ATP5MC2 ATP5ME ATP5MF ATP5MG ATP5MJ ATP5PB ATP5PO ATP6AP2 ATP6V0A1 ATP6V0B ATP6V0C ATP6V0E1 ATP6V1A ATP6V1B2 ATP6V1C1 ATP6V1F ATP9B ATPAF1 ATRX ATXN1 ATXN2 AVL9 AVPI1 AZI2 B2M B3GNT2 B3GNT5 B4GALT1 BAP1 BASP1 BAZ2B BBLN BCAR3 BCAS2 BCAT2 BCKDK BCL2A1 BCL2L11 BCL3 BCL7B BCL9L BCOR BFAR BHLHE40 BID BIN1 BIN2 BIN3 BIRC2 BLOC1S2 BLTP3A BLTP3B BLVRA BLVRB BMAL1 BNIP2 BORCS7 BPI BPTF BRAF BRD1 BRD2 BRI3 BRI3BP BRK1 BRPF3 BRWD1 BTAF1 BTF3 BTG1 BTG2 BTG3 BTK BTN3A2 BUD23 BUD31 BZW1 C11orf98 C12orf57 C14orf119 C18orf32 C19orf53 C1D C1orf122 C1orf162 C22orf39 C3AR1 C5AR1 C5AR2 C6orf62 C8orf76 CALHM6 CALM2 CAMK1 CAMKK1 CAMKK2 CAMLG CAMSAP1 CAP1 CAPG CAPN1 CAPZA2 CARD16 CARD19 CARD8 CASP1 CASP10 CASP9 CAT CAVIN2 CAVIN3 CBR1 CCDC12 CCDC186 CCDC59 CCDC69 CCDC71L CCDC88B CCL2 CCL5 CCL7 CCNC CCND3 CCNH CCNI CCNK CCNL1 CCNL2 CCPG1 CCR2 CCRL2 CCS CD109 CD14 CD163 CD300A CD300C CD300LF CD36 CD4 CD44 CD46 CD52 CD58 CD63 CD68 CD69 CD74 CD81 CD82 CD83 CD84 CD86 CD99 CDADC1 CDC40 CDC42 CDC42EP3 CDCA4 CDCP1 CDK12 CDK14 CDK17 CDK2AP2 CDK5RAP3 CDK9 CDKN1A CDV3 CDYL2 CEACAM4 CEBPB CEBPZ CENATAC CENPC CENPV CEP170 CEPT1 CERK CFAP298 CFAP410 CFD CFL1 CFLAR CGRRF1 CHCHD10 CHCHD2 CHCHD7 CHD1 CHD2 CHD4 CHD7 CHD9 CHIC2 CHKA CHM CHMP1A CHMP2B CHMP4A CHMP4B CHP1 CHRAC1 CHST13 CIAO2A CIB1 CIDEB CIITA CIMAP1B CIRBP CIRSR CITED2 CKLF CLCF1 CLCN6 CLDND1 CLEC12A CLEC2B CLEC4E CLEC7A CLIC1 CLIP1 CLK1 CLN8 CLU CMTM6 CMTM7 CNBD2 CNIH1 CNN2 CNOT1 CNOT2 CNTRL COA3 COA4 COG3 COMMD1 COMMD6 COMMD8 COMT COPB2 COPS7A COPS8 COPZ1 COQ10B CORO1A CORO7 COTL1 COX16 COX4I1 COX6C COX7A2 COX7A2L COX7C COX8A COXFA4 COXFA4L3 CPD CPEB4 CPNE3 CPNE8 CPPED1 CPSF2 CPT1A CPVL CR1 CREB5 CREBL2 CREM CRISPLD2 CRTC2 CRTC3 CRY1 CRYBG1 CSDE1 CSF1R CSF2RA CSF3R CSK CSNK1A1 CSNK1D CSNK1E CSNK2A2 CSRNP1 CST3 CSTA CSTB CTDSP1 CTNNAL1 CTNNB1 CTSB CTSD CTSL CTSS CTSZ CUL3 CUL4A CWC15 CWC25 CX3CR1 CXCL1 CXCL16 CXCL2 CXCL3 CXCL8 CXCR4 CXXC5 CYB561D2 CYBB CYBC1 CYFIP1 CYLD CYP1B1 CYTH3 CYTH4 DAPP1 DAZAP1 DAZAP2 DBF4 DBNL DBT DCAF12 DCAF7 DCP1A DCPH1 DCTN1 DCTN3 DCUN1D3 DDA1 DDAH2 DDIT3 DDIT4 DDT DDX17 DDX24 DDX39A DDX3Y DDX5 DDX6 DECR1 DEDD2 DEF8 DENND11 DENND1B DENND3 DENND4C DENND5A DENND6A DESI2 DGCR2 DGKD DGLUCY DGUOK DHRS3 DHRS4 DHRS9 DHX34 DICER1 DIXDC1 DMXL2 DNAJB1 DNAJB5 DNAJB6 DNAJC1 DNAJC2 DNAJC21 DNAJC25 DNAJC3 DNAJC5 DNM2 DNMBP DNMT3A DNTTIP1 DNTTIP2 DOCK10 DOCK11 DOCK2 DOCK4 DOCK7 DOCK8 DOK2 DOT1L DPM2 DPP7 DPY30 DPYD DPYSL2 DRAM1 DRC8 DROSHA DSE DST DTX4 DUSP2 DUSP3 DUSP4 DUSP6 DUT DVL3 DYNC1I2 DYNLL1 DYNLRB1 DYRK1A DYSF EAF1 EAPP ECE1 ECH1 ECHDC1 EDEM3 EEF1A1 EEF1B2 EEF1D EEF1G EEF2 EEIG1 EEPD1 EFTUD2 EGR1 EGR3 EHBP1L1 EHD1 EHD4 EIF1 EIF1AY EIF1B EIF2AK2 EIF2B4 EIF2B5 EIF3E EIF3F EIF3G EIF3H EIF3K EIF3L EIF4A1 EIF4E EIF4G2 EIF4H EIF5 EIF5A2 EIF6 ELF1 ELF4 ELK1 ELK3 ELL ELL2 ELOB ELOC ELOF1 ELP5 EMC3 EMC6 EMD EML4 EMP1 EMP3 ENC1 ENG ENTPD1 EOLA2 EP300 EPC1 EPN1 EPS15 ERCC3 EREG ERGIC1 ERGIC3 ERP29 ERV3-1 ERVK3-1 ETF1 ETS2 ETV3 ETV6 EXTL3 EZR F13A1 F5 FABP5 FADS1 FAM107B FAM111A FAM117A FAM120A FAM133B FAM13A FAM168B FAM177A1 FAM204A FAM20A FAM20C FAM222B FAM32A FAM53B FAR1 FARP2 FARSA FAU FBP1 FBRS FBXL5 FBXO11 FBXO28 FBXO7 FBXO9 FCAR FCGR1A FCGRT FCHSD2 FCN1 FDX1 FEM1C FEZ2 FFAR2 FGD2 FGD3 FGFR1 FGFR1OP2 FGFRL1 FGL2 FGR FHIP1B FHL3 FHOD1 FKBP15 FKBP3 FKBP5 FLI1 FLII FLNA FLNB FLOT1 FLOT2 FMNL1 FMNL3 FN1 FNIP1 FOSL1 FOSL2 FOXN2 FOXO1 FOXO3 FOXP4 FPGS FPR1 FRA10AC1 FRAT1 FRAT2 FTH1 FTL FUNDC2 FURIN FUS FXR1 FXYD5 FXYD6 FYB1 FYN FYTTD1 FZR1 G0S2 G6PD GAB2 GABARAP GABARAPL1 GABARAPL2 GABBR1 GABPB1 GADD45A GADD45B GADD45G GALK1 GALNT2 GALT GAPDH GAPT GART GAS2L3 GAS6 GASK1B GATAD2A GBA1 GCA GCC2 GCHFR GDI2 GEM GET4 GFOD1 GGA1 GGA2 GGNBP2 GID8 GIMAP1 GIMAP2 GIMAP4 GIMAP5 GIMAP6 GIMAP7 GIMAP8 GINM1 GK GK5 GLCE GLG1 GLIPR2 GLRX GLTP GLUL GMEB1 GMEB2 GMFB GNA12 GNA13 GNA15 GNG10 GNG2 GNG5 GNL1 GNLY GNPDA1 GOLT1B GORASP2 GP9 GPAT3 GPBAR1 GPCPD1 GPR132 GPR162 GPR183 GPR35 GPR84 GPRIN3 GPX3 GPX4 GRAMD1B GRB2 GRINA GRK2 GRK6 GRN GSDMD GSN GSR GSTM1 GSTO1 GTF2B GTF2H2C GTF2IRD2B GTPBP4 GUCD1 GUK1 GUSB GYPC GYS1 GZF1 H1-0 H1-4 H2AC13 H2AC25 H2AC6 H2AZ1 H2AZ2 H3-3A H3-3B HAGH HAMP HAS1 HAUS2 HAUS4 HAVCR2 HBA1 HBA2 HBD HBEGF HCK HCLS1 HCST HDHD2 HDIP1 HECA HERPUD2 HES4 HGF HGS HIC1 HIF1A HIGD2A HINT1 HIPK3 HIVEP3 HK1 HK2 HK3 HLA-A HLA-B HLA-C HLA-DMA HLA-DMB HLA-DQB1 HLA-DRA HLA-DRB1 HLA-DRB5 HLA-E HLX HMGA1 HMGB1 HMGB2 HMGB3 HMGN1 HMGN2 HMGXB3 HMOX1 HNRNPA0 HNRNPA1 HNRNPA2B1 HNRNPH1 HNRNPH3 HNRNPL HNRNPM HNRNPUL1 HOMER2 HOMER3 HOXA5 HP HPSE HRH2 HS3ST1 HS6ST1 HSBP1 HSD17B4 HSDL2 HSP90B1 HSPA13 HSPA1A HSPA5 HSPA8 HSPA9 HSPD1 HTATIP2 HTT HUS1 HVCN1 ICAM1 ICAM3 ICOSLG ID1 ID2 IDH1 IDS IER2 IER3 IER5 IER5L IFFO1 IFI16 IFI30 IFI35 IFITM1 IFITM10 IFITM2 IFNAR2 IFNGR2 IFT27 IGF2BP2 IGSF6 IKBIP IL10 IL10RA IL17RA IL1B IL1R1 IL27RA IL2RG IL32 IL3RA ILF3 ILK INAFM2 ING5 INO80D INPP4A INSIG1 INTS3 IQGAP2 IQSEC1 IRAK1 IRAK2 IRAK3 IRF2 IRF2BP2 IRF2BPL IRF3 ISG15 IST1 ISYNA1 ITGA4 ITGA5 ITGAE ITGAV ITGAX ITGB1 ITM2B ITM2C ITPKB ITPR2 ITPRID2 ITPRIP IVD IVNS1ABP JAG1 JAK2 JAK3 JAML JARID2 JMJD1C JMJD6 JOSD1 JOSD2 JPT1 JTB JUN JUNB JUND JUP KANSL3 KAT6A KAT6B KBTBD2 KBTBD8 KCMF1 KCNE1 KCNE3 KCNK6 KCTD10 KCTD11 KCTD12 KCTD20 KCTD5 KCTD7 KDM2B KDM3A KDM5B KDM5D KDM6B KIAA0232 KIAA0319L KIAA0930 KIFC3 KIN KLF10 KLF2 KLF3 KLF4 KLF6 KLHDC3 KLHL28 KMT2C KMT2E KMT5A KMT5B KRAS KRR1 KRT10 LAMB3 LANCL2 LAP3 LAPTM4A LAPTM5 LARS1 LATS2 LBR LCOR LCP2 LEMD2 LENG8 LEPROT LEPROTL1 LGALS2 LGALS3 LGMN LHFPL2 LILRA1 LILRA6 LILRB1 LILRB3 LILRB4 LITAF LIX1L LMNA LMNB1 LMTK2 LNPK LONRF1 LONRF3 LPXN LRCH3 LRFN4 LRRC25 LRRC58 LRRC8A LRRC8C LRRFIP1 LRRFIP2 LRRK2 LSP1 LUC7L LUC7L3 LUZP1 LYAR LYL1 LYN LYPLA1 LYST LYZ LZTS2 MACO1 MAD2L2 MAFB MAFF MAFG MAFK MAGEF1 MAGOH MALT1 MAML3 MAMLD1 MAP1LC3B MAP1S MAP2K3 MAP3K1 MAP3K14 MAP3K2 MAP3K8 MAP4 MAP4K1 MAP4K3 MAP4K4 MAP4K5 MAP7D1 MAPK1 MAPK13 MAPK14 MAPK1IP1L MAPK6 MAPK7 MAPK8 MAPKAPK2 MAPKAPK3 MAPRE1 MARCKS MARCKSL1 MAT2A MAT2B MAVS MBD2 MBP MCEMP1 MCFD2 MCL1 MCM3AP MCMBP MCRIP1 MCRIP2 MCUB MDH1 MECP2 MED13 MED13L MED15 MED23 MED25 MED26 MED30 MED9 MEF2C MEF2D MEFV MEGF9 MELTF MERTK MET METRNL METTL22 MEX3C MFSD1 MFSD11 MFSD12 MGAT1 MGAT4A MGST1 MGST3 MICAL2 MICALL2 MIDN MIER1 MIF MINK1 MIOS MIS18BP1 MITD1 MLF2 MLKL MLXIPL MMADHC MN1 MNDA MNT MOAP1 MOB3B MORC3 MORF4L1 MPEG1 MPHOSPH6 MPIG6B MPP1 MPP7 MPV17 MRPL12 MRPL18 MRPL20 MRPL22 MRPL34 MRPL47 MRPL51 MRPL52 MRPL54 MRPL57 MRPS16 MRPS26 MRPS34 MRPS5 MRS2 MS4A4A MS4A6A MSL1 MSL3 MSRA MSRB1 MSRB2 MT-CO1 MT-CO3 MT-CYB MT-ND1 MT-ND4 MT-ND4L MT-ND5 MT-ND6 MTCH1 MTFP1 MTHFD1L MTHFD2 MTHFD2L MTIF3 MTLN MTMR10 MTMR3 MTMR4 MTMR6 MTSS1 MVD MVP MX2 MXD1 MXRA7 MYCBP MYH9 MYL12A MYL12B MYL6 MYL9 MYO10 MYO9B MZF1 NAA16 NAA30 NAA50 NAB2 NACA NADK NAGA NAGK NAIP NAMPT NAPA NAPRT NARS1 NASP NBR1 NCBP3 NCF1 NCF2 NCKAP5L NCOA4 NCOA5 NCOR2 NCS1 NDRG1 NDST2 NDUFA1 NDUFA11 NDUFA3 NDUFA5 NDUFAF3 NDUFB11 NDUFB3 NDUFB4 NDUFB6 NDUFB9 NDUFC2 NECAP2 NECTIN4 NEDD4L NEDD8 NEDD9 NEU4 NFAM1 NFAT5 NFE2 NFKBIA NFKBIE NFKBIZ NFRKB NHERF1 NHLRC3 NHSL2 NIBAN1 NIBAN2 NICOL1 NIFK NIN NINJ1 NIPA2 NIPSNAP3A NKG7 NKIRAS2 NKTR NKX3-1 NLRC4 NLRP12 NLRP3 NMD3 NME2 NME3 NOL4L NOL7 NOP2 NOP53 NOTCH1 NOTCH2 NPC2 NPL NR1H2 NR3C1 NR4A1 NR4A3 NRBP1 NRDC NRGN NRIP1 NRIP3 NSA2 NSF NSL1 NTMT1 NUBP1 NUDT16 NUDT22 NUDT5 NUP58 NUP85 NUP98 NUS1 NXPE3 NXT1 OAS1 OAS2 OASL OCEL1 OCIAD2 ODAD3 ODC1 OGFR OGT OLR1 OPN3 ORAI2 ORAI3 ORMDL2 OSBPL2 OSCAR OSGIN2 OSM OSTF1 OTUD5 OTULIN OVCA2 OXA1L P2RX1 P2RX4 P2RX7 P2RY1 P2RY10 P2RY13 P2RY8 P3H1 P4HB PABPC1 PABPC4 PADI4 PAFAH1B1 PAFAH1B2 PAGR1 PAIP2 PAK1 PAK2 PANK2 PANX2 PAPOLA PAPSS1 PARP1 PARP14 PARP4 PARP6 PARP9 PARVG PBRM1 PCBP2 PCBP3 PCGF5 PCIF1 PCNP PDCD6 PDE1B PDE4A PDE4B PDE4D PDHB PDLIM7 PDZD8 PEAK3 PECAM1 PEDS1 PER2 PET100 PEX39 PF4V1 PFDN1 PFDN2 PFDN5 PFKFB3 PFN1 PGPEP1 PGS1 PHACTR1 PHB1 PHC2 PHF1 PHF10 PHF12 PHF14 PHF21A PHIP PHKB PHLDA1 PHLDA2 PHLDB3 PHYKPL PI4K2A PIBF1 PICALM PID1 PIGT PIH1D1 PIK3AP1 PIK3CA PIK3CB PIK3CG PIK3R1 PIK3R5 PIM1 PIP4P1 PITPNA PITPNM1 PKM PLA2G7 PLAC8 PLAU PLAUR PLBD2 PLCB2 PLCD3 PLD4 PLEC PLEK PLEKHB2 PLEKHM1 PLEKHM2 PLEKHO1 PLEKHO2 PLIN2 PLIN3 PLK3 PLP2 PLPP3 PLPP5 PLSCR1 PLXDC2 PLXNB2 PLXNC1 PMP22 PNKD PNP PNPLA2 PNRC2 POFUT2 POLD4 POLDIP3 POLR1F POLR2C POLR2J POLR2L POMP POMT1 POMZP3 PPARD PPARG PPBP PPCDC PPFIA4 PPFIBP2 PPIA PPIF PPIG PPM1A PPM1M PPP1R11 PPP1R14B PPP1R15A PPP1R16A PPP1R16B PPP1R18 PPP1R2 PPP1R21 PPP1R3B PPP2CA PPP4C PPP4R2 PPP6C PQBP1 PRAM1 PRDX1 PRDX3 PRDX6 PREX1 PRF1 PRKAG2 PRKAR1A PRKCD PRKCSH PRKD2 PRKDC PRKX PRMT2 PRMT2IP PRNP PRPF40A PRR13 PRR14L PRR7 PRRC2B PRRC2C PRSS57 PRXL2C PSAP PSD3 PSMA5 PSMB1 PSMB10 PSMB2 PSMB3 PSMB5 PSMB6 PSMB8 PSMB9 PSMC5 PSMD11 PSMD12 PSMD14 PSMD7 PSME1 PSME4 PSMG1 PSTPIP1 PTAFR PTAR1 PTBP1 PTBP2 PTEN PTGES PTGR3 PTK2B PTMA PTP4A2 PTPN1 PTPN12 PTPN18 PTPN2 PTPN6 PTPN7 PTPRA PTPRC PTPRCAP PTPRE PTRHD1 PTS PURB PWWP2B PXN PYCARD PYGL QSOX1 R3HDM4 RAB11A RAB11B RAB11FIP1 RAB11FIP4 RAB1A RAB20 RAB21 RAB22A RAB24 RAB27A RAB2A RAB31 RAB32 RAB34 RAB3D RAB3GAP1 RAB43 RAB4A RAB4B RAB5A RAB5B RAB5C RAB8B RABGEF1 RAC1 RAC2 RACK1 RAD1 RAF1 RALA RALBP1 RALGAPA2 RALGDS RAMAC RANBP2 RAP2B RAP2C RAPGEF1 RAPH1 RARA RARG RASA2 RASA3 RASGEF1B RASGRP3 RASSF3 RASSF4 RASSF5 RB1 RB1CC1 RBBP4 RBBP6 RBL2 RBM10 RBM17 RBM22 RBM27 RBM3 RBM38 RBM39 RBM4 RBM7 RBM8A RBPJ RC3H1 RC3H2 RCBTB2 RCC2 RCE1 RCL1 RCSD1 REC8 REEP4 REL RELA RELT RENBP REST RETN REXO1 RFFL RFLNB RFX2 RGCC RGPD2 RGS1 RGS10 RGS12 RGS14 RGS16 RGS18 RHBDD2 RHBDL3 RHEB RHOBTB3 RHOF RHOT1 RHOU RIC1 RIGI RILPL2 RIN3 RIOK3 RIPK1 RIPK2 RIPOR2 RIT1 RLIM RMDN1 RNASE2 RNASE6 RNASEH2C RNASEK RNASEL RNF103 RNF11 RNF114 RNF13 RNF138 RNF144B RNF145 RNF146 RNF149 RNF166 RNF168 RNF181 RNF187 RNF19B RNF213 RNF7 RNMT RNPEPL1 RNPS1 RPF1 RPL10 RPL10A RPL11 RPL12 RPL13 RPL13A RPL14 RPL15 RPL17 RPL18 RPL18A RPL19 RPL21 RPL22 RPL22L1 RPL23 RPL23A RPL24 RPL26 RPL27 RPL27A RPL28 RPL29 RPL3 RPL30 RPL31 RPL32 RPL34 RPL35 RPL35A RPL36 RPL36A RPL36AL RPL37 RPL37A RPL38 RPL39 RPL4 RPL41 RPL5 RPL6 RPL7 RPL7A RPL8 RPL9 RPLP0 RPLP1 RPLP2 RPRD1B RPS10 RPS10-NUDT3 RPS11 RPS12 RPS13 RPS14 RPS15 RPS15A RPS16 RPS17 RPS18 RPS19 RPS19BP1 RPS2 RPS20 RPS21 RPS23 RPS24 RPS25 RPS26 RPS27 RPS27A RPS28 RPS29 RPS3 RPS3A RPS4X RPS4Y1 RPS5 RPS6 RPS7 RPS8 RPS9 RPSA RRP8 RSBN1L RSL24D1 RSRC2 RSRP1 RTF1 RTN3 RUBCNL RUNX1 RUNX3 RUSC2 RUVBL2 RWDD1 RYBP S100A10 S100A11 S100A12 S100A6 S100A9 S100P S1PR4 SACK1G SAMD4B SAMD8 SAMHD1 SAMSN1 SAP18 SAP30 SAP30BP SAR1A SASH3 SAT1 SAT2 SATB1 SAXO6 SBDS SCAMP4 SCAND1 SCIMP SCML1 SCNN1A SCO2 SDC2 SDC4 SDCCAG8 SDS SEC11A SEC14L1 SEC16A SEC23B SEC24A SEC61B SEC61G SEC62 SECTM1 SELENOH SELENOK SELENOO SELENOS SELENOW SELL SELPLG SEMA3F SEMA4A SEMA6B SEPTIN10 SERINC1 SERINC3 SERP1 SERPINA1 SERPINB1 SERPINB2 SERPINB6 SERPINE1 SERTAD1 SERTAD3 SESN2 SF3A3 SF3B3 SF3B5 SFMBT2 SFPQ SFSWAP SFT2D1 SFXN3 SGK1 SGMS2 SGTA SH2B3 SH3BGRL3 SH3BP2 SH3GL1 SH3PXD2B SH3RF1 SHB SHISA5 SHPK SIGIRR SIGLEC10 SIGLEC7 SIGLEC9 SIK1 SIPA1L1 SIRPA SIRPB2 SIVA1 SKAP2 SKI SKIL SLA SLC10A3 SLC12A7 SLC15A3 SLC16A3 SLC16A6 SLC17A5 SLC22A5 SLC24A4 SLC25A1 SLC25A11 SLC25A13 SLC25A25 SLC25A28 SLC25A3 SLC25A33 SLC25A34 SLC25A36 SLC25A37 SLC25A40 SLC25A5 SLC25A6 SLC26A11 SLC2A3 SLC2A4RG SLC35E4 SLC37A3 SLC38A10 SLC38A12 SLC39A13 SLC3A2 SLC40A1 SLC43A2 SLC46A2 SLC4A7 SLC5A3 SLC66A2 SLC6A6 SLC75A1 SLC7A5 SLC8B1 SLC9A7 SLC9A8 SLC9D1 SLFN12 SMAD3 SMAD7 SMAP2 SMARCC2 SMC1A SMCO4 SMDT1 SMIM13 SMIM14 SMIM15 SMIM3 SMOX SMPDL3A SMS SMURF1 SNAI1 SNAP23 SNCA SNIP1 SNN SNRK SNRPA1 SNRPB SNRPB2 SNRPD2 SNRPF SNU13 SNX1 SNX10 SNX17 SNX18 SNX27 SNX30 SNX8 SNX9 SOAT1 SOCS3 SOCS6 SOD2 SON SORL1 SORT1 SOWAHC SOX4 SP110 SPAG7 SPAG9 SPARC SPAST SPCS3 SPECC1 SPEN SPG11 SPG7 SPHK1 SPI1 SPIN1 SPINT1 SPINT2 SPIRE1 SPN SPNS1 SPOCK2 SPPL2A SPRED2 SPTAN1 SPTLC2 SPTSSA SPTY2D1 SQLE SQOR SQSTM1 SRA1 SRC SREK1 SREK1IP1 SRGAP2 SRGN SRP14 SRP19 SRRM1 SRRM2 SRRT SRSF1 SRSF10 SRSF11 SRSF3 SRSF5 SRXN1 SSBP4 SSH1 SSH2 SSR2 SSR4 ST14 ST3GAL1 ST6GAL1 STAB1 STAMBP STARD4 STARD5 STAT1 STAT2 STAT6 STEAP4 STK17A STK24 STK38 STK40 STMN1 STRAP STT3A STX11 STX1A STX3 STX7 STX8 STYX STYXL1 SUB1 SULF2 SULT1B1 SUMO1 SUMO3 SUPT20H SUPT5H SUPT6H SURF4 SUSD6 SYAP1 SYF2 SYN1 SYNC SYNE1 SYNJ1 SYNJ2 SYS1 SYT11 SYTL3 SZRD1 TAB2 TACC1 TAF11 TAF15 TAGLN2 TALDO1 TAMALIN TAP1 TAPT1 TARS1 TASOR TBC1D14 TBC1D15 TBC1D16 TBC1D22B TBC1D23 TBC1D7 TBC1D9 TBK1 TBXAS1 TCF25 TCHP TCIRG1 TCOF1 TEN1 TENT4B TENT5C TESC TET2 TEX264 TFAM TFCP2 TFDP1 TFDP2 TFEC TFRC TGFB1 TGIF1 TGM2 THAP4 THBD THBS1 THOC3 THUMPD3 THYN1 TIAM1 TIGAR TIMMDC1 TIMP1 TIMP2 TIPE2 TKT TLE3 TLE4 TLK2 TLN1 TLNRD1 TLR5 TM9SF2 TM9SF3 TM9SF4 TMA7 TMBIM4 TMC6 TMCC3 TMED10 TMED2 TMED5 TMED8 TMEM127 TMEM14C TMEM150B TMEM154 TMEM156 TMEM158 TMEM165 TMEM167B TMEM170A TMEM219 TMEM250 TMEM259 TMEM35B TMEM38B TMEM41B TMEM50A TMEM51 TMEM70 TMEM71 TMEM80 TMEM88 TMEM9B TMOD2 TMSB10 TMSB4X TMT1A TMT1B TMX2 TNFAIP8 TNFRSF10C TNFRSF12A TNFRSF1A TNFRSF21 TNFRSF25 TNFSF10 TNFSF13 TNFSF13B TNFSF8 TNNI2 TNPO1 TNRC6B TNS1 TOB1 TOM1 TOMM20 TOMM40L TOMM5 TOMM7 TOP1 TP53I13 TP53INP2 TPCN1 TPD52L2 TPM1 TPM3 TPM4 TPP2 TPST1 TPT1 TRA2B TRABD TRAF3 TRAF3IP3 TRAM1 TRAPPC1 TRAPPC12 TRAPPC3 TREM1 TRIB1 TRIM11 TRIM13 TRIM14 TRIM22 TRIM25 TRIM27 TRIM34 TRIM44 TRIM5 TRIM8 TRMT6 TRPC4AP TSC22D2 TSC22D3 TSEN34 TSG101 TSPOAP1 TSPYL1 TSPYL2 TSR3 TTC38 TTC9C TTYH3 TUBA1A TUBA1C TUBB1 TUBB2A TUBB4B TUBB6 TUBGCP2 TUT4 TXNDC11 TYMP TYROBP U2SURP UAP1 UBA1 UBA3 UBA52 UBA6 UBALD2 UBAP1 UBASH3B UBB UBC UBE2A UBE2B UBE2D2 UBE2D3 UBE2E3 UBE2J1 UBE2L3 UBE2Q2 UBE3A UBQLN1 UBXN6 UCK1 UCP2 UFD1 UFM1 UIMC1 ULK1 UNC13D UNC45A UPF3A UPP1 UQCC3 UQCR10 UQCR11 UQCRB UQCRFS1 UQCRH USF2 USP12 USP16 USP22 USP3 USP36 USP42 USP47 USP48 USP6NL USP7 USP9Y USPL1 UTY UXT VAMP3 VAMP4 VAMP8 VAPA VASH1 VASP VAT1 VCAN VCL VDAC2 VDR VEGFA VEZF1 VIM VIPR1 VMA21 VMP1 VNN1 VNN2 VOPP1 VPS13C VPS35 VPS37B VPS51 VPS53 VSIR VTI1B WAS WASHC4 WASL WBP11 WBP1L WDFY1 WDR1 WDR18 WDR26 WDR37 WDR45B WDR82 WDR83OS WIPI1 WIPI2 WNK1 WNT5A WTAP XAB2 XAF1 XPO1 XPO4 XRCC5 YBX1 YIF1B YIPF5 YKT6 YOD1 YPEL2 YPEL3 YPEL5 YTHDC1 YWHAG YWHAQ YWHAZ ZBED11 ZBTB16 ZBTB17 ZBTB21 ZBTB43 ZBTB7A ZBTB7B ZC3H12A ZC3H15 ZC3H4 ZC3HAV1 ZCCHC24 ZEB1 ZEB2 ZFAND2A ZFAND3 ZFAND5 ZFAND6 ZFP36L1 ZFP36L2 ZFP91 ZFTA ZFY ZFYVE9 ZGPAT ZKSCAN1 ZMIZ1 ZNF219 ZNF267 ZNF317 ZNF326 ZNF331 ZNF350 ZNF385A ZNF394 ZNF410 ZNF438 ZNF44 ZNF503 ZNF511 ZNF512 ZNF580 ZNF592 ZNF593 ZNF644 ZNF655 ZNF669 ZNF703 ZNF708 ZNF787 ZNF791 ZNF800 ZNF808 ZNF84 ZNFX1 ZRANB1 ZSWIM6 ZYX
